Paper: PMC4877598
Gene lists read by software from the paper's tables and supplementary files (Rummagene). Names were converted to human gene symbols, whatever the organism studied; row order is not kept.

Column: srep26011.nxml--Gene
Caption: not find any significant up-regulation of Wnt-target genes such as DKK1, MYC, and CCND1 (**Table 3**)  The expression of Wnt target genes in the patient and controls analyzed by CAGEDKK1MYCCCND1PPARDAXIN2LGR5CD44
Genes (7): MYC, PPARD, CCND1, AXIN2, DKK1, CD44, LGR5
